Paper: PMC7233645
Source: Rummagene, which extracts columns of genes from supplementary tables. Genes are given as human symbols even where the study used another organism, and not in the table's order.

Column: ACTA-90-83.nxml--Gene
Caption: are currently known to be associated with congenital hypothyroidism or generalized thyroid hormone resistance (**Table 1**)  Genes associated with congenital hypothyroidismCHNG6CAHTPCHNG5CHNG2CPHD1PHP1A PHP1CAbnormal thyroid hormone metabolismGRTH PRTHGeneralized thyrotropin-releasing hormone resistanceGTPTS SBBYSSCPHD4CHNG4CHNG1TDH2ATDH1TDH5TDH6TDH4CPHD2PDSTDH3Athyroidal/ thyroidal hypothyroidism with spiky hair, cleft palateJBSAHDS
Genes (25): IYD, FOXE1, FOXI1, THRA, GNAS, PROP1, DUOX2, POU1F1, SLC16A2, SLC26A4, TSHR, DUOXA2, NKX2-1, SECISBP2, TSHB, THRB, KAT6B, LHX4, SLC5A5, TG, PAX8, UBR1, TRHR, NKX2-5, TPO

Column: ACTA-90-83.nxml--Disease
Genes (13): LHX4, NKX2-5, IYD, DUOXA2, DUOX2, POU1F1, SLC16A2, THRA, TSHR, UBR1, TPO, PROP1, SLC5A5
